Paper: PMC7552602
Gene lists read by software from the paper's tables and supplementary files (Rummagene). Names were converted to human gene symbols, whatever the organism studied; row order is not kept.

Column: bioengineering-07-00097.nxml--Markers
Genes (5): CD34, MCAM, PROM1, PTPRC, THY1
